Gene lists read by software from the paper's tables and supplementary files (Rummagene). Names were converted to human gene symbols, whatever the organism studied; row order is not kept.

Genes (1033): DAB2 LAMP5 COLEC12 AHCY RXRA FKBP9 EGF PDLIM5 CFAP210 DMXL2 ROBO3 PSD3 SUSD6 EPHA5 ITM2B SOX2 ABCA1 EBF2 ATP5PB PNOC FKBP1B TAGLN3 INPP5F ZNF711 TWIST2 SRRM4 CA10 GPR137B PEBP1 ZIC3 SLIT1 ADGRD2 GSX2 ZFYVE1 CSPG5 BOC SDC3 IQSEC3 FAM110A PTPRG LHX3 ENTPD5 NYAP2 TSPAN5 AP3B2 PTCH1 ABCD4 PELI2 BEND4 MAPK8IP3 NES MXD3 OARD1 KSR2 WSCD2 HSPA12A SNX17 CNTN2 GSN CCDC127 GSE1 GALNT17 SCIN SEPTIN11 SLC45A1 IL20RA SCARA3 OGDHL KAZALD1 BAHD1 NEO1 SDK2 OTUD7A HNRNPD RETREG1 EPB41L4A SMTNL2 UBL3 KCNK10 SPAG8 DCLK3 GRM8 FBXW7 RAB3A HNRNPR BRSK2 SLC6A5 AKT3 ATP6V1D SCP2 DCAF5 SNAP91 PDIA3 FABP6 COXFA4 SULF2 RGMB CCDC177 PRSS12 HYAL1 SEMA3F ATP6V1G1 BHLHE22 PLAGL1 TET2 TRIM2 BTBD8 ARL15 CMTM8 RAB7A PTPRZ1 EPB41 KCNMA1 CYFIP2 WNT7B HOXD4 PTPRF AP2B1 RGS3 TMEM26 DYNC1LI2 CPEB2 CREB3L1 CADM4 IRF7 LZTS1 SNCAIP NOTCH1 IGSF11 VCP POU3F4 ACTG1 GPM6A YWHAG SRCIN1 MYT1 HEYL DPYSL3 LUM KIF1A PRPF8 JAG1 PIGG STMN3 WFDC1 DHRS3 TOX3 KHDRBS2 ACAP3 BCO2 FSTL5 HPCAL4 UCHL1 APC2 MFN2 PIP5K1A KCND2 PIK3C2B BZW2 LRP8 PRKCE SNTA1 FHL3 ADAM22 CNTNAP2 RNPEP TOP2A RGMA HS3ST6 SRPK2 PTPA TBC1D30 GSDME RND2 ADGRB3 HYOU1 ADAP1 NPFF HIGD1A PHYHIPL ASB1 AMIGO2 UFSP2 HEG1 AGPAT3 TMED3 EBF1 ZEB1 PRRX2 VSTM2B FEZ1 ATP6V1B2 DBN1 NTRK2 VIM DCX ST18 COL5A1 PGPEP1 UBE4A NEBL ARHGAP40 ODF2 PHLDB2 RASSF7 CASS4 UBE2E3 AGRN SHROOM3 SPAG9 DKK3 ACAD9 COL1A1 SGK1 NAGA DNAJC6 ANKRD12 PIK3R1 NCOA2 RAD21L1 CEND1 SMPD3 CHST10 GNS CUX2 VPS39 PMEPA1 DISP3 PBX3 SHISA6 ATOH8 MIB1 MEF2B ABCD3 AMER2 RAD9A RFTN2 NHLH2 ALDH1A2 VIP SYNPR SERPINI1 DTX4 STAT1 DOCK3 TRARG1 CNTRL FZD10 WNT7A SH3RF3 NPPC PDZRN3 CTXN2 FRY PCDH11X BAZ2B CYRIA CCNJL BCAR3 MARCKSL1 TMEM35A SHISA3 GFRA1 VTN GYPC FRMD4A CFAP20 VILL MOSPD1 ECEL1 CBFA2T3 SCRT2 AK1 DLL1 ATP6V0A1 DNASE2B BAZ1A UNC13C PBK CTNND2 COMT PITX3 FBXO11 FGD6 KCNQ5 SKP1 GRM3 QSOX2 TCTN1 HOXA10 CBLN1 POU3F2 ANKDD1A YPEL5 FOXP2 SLC1A3 TDP1 LIFR CDH8 NRARP NDFIP2 SERPING1 CD93 NPR3 CLCN4 MTMR9 FOXP4 NECAB2 MAB21L2 NCKAP5 AGPAT4 CXXC4 HIPK2 NGFR LRATD1 DGKI ANKH TEX264 ANKRD31 NEUROG1 FNDC1 MAPK10 MAP6 RSAD2 STMN2 ENPP2 SKIL RAB6A KLHL35 VAT1 TMEM254 PGM3 C1QTNF12 PARK7 ST8SIA1 MEMO1 MECOM PTPRN2 DBT LRRC55 KCNT1 ADGRL3 TACR1 ISM1 FASN CFL2 WNT4 PRDM8 PCDH9 ATOH1 LETM1 BCKDHA PI15 HOXB2 NALCN MROH1 RBFOX1 ADGRL2 WWOX GSX1 TRPS1 TMEM170B ZIC1 GABARAPL1 DAB2IP CPLX1 CCNI SLC16A7 ZBTB18 PPFIA4 RSPO1 NDFIP1 NFYB HS6ST1 GLB1L LRRC17 STXBP5 NLGN3 CTSD NR3C2 FGFBP3 HMGN3 ATP5F1B FRMD5 SORBS2 SC5D MYL10 ZC3H12C HRAS CNRIP1 TENM3 TXNDC12 AGT CPE NCALD LRRC4C PCNT CLSTN2 PLPBP UTS2B SPECC1 NNT NDRG4 LRIT1 GABRA1 MAP7D2 PPP1R17 TAX1BP1 SARDH PDE1C DNAAF11 TRIQK DRAXIN FUBP1 PLK3 PROX1 SETBP1 SH3GLB2 CC2D2A PCCB AP3S1 ELFN2 RAI14 NTSR1 IQSEC1 MMD2 DDX5 KERA DDX60 PARP14 GLTP FOXO3 OLFM1 ARNT2 MXD4 CALM1 ELOVL2 AFAP1 ZRANB2 PENK INSM1 ANK2 OTOP1 PRDM12 COL14A1 RTN1 PAQR9 DACH1 OSTM1 SELENOW APBB1 PPFIA2 NCAM1 DOK5 CACNA1D SCFD1 LFNG HES4 CELF4 LMNB1 BCL11B PHF2 ARID5B BPNT1 NRXN1 ACTL6B TSPAN3 SUPT3H PDE5A TDRKH AFDN NXN ATP1B3 MPST ESD LRP4 DNAJC3 FAM184A CLIP2 METRNL MRAS NUBPL CLTC KATNAL1 TWIST1 BLOC1S4 RDX YIPF1 CTBP1 LGR5 PECR BEND7 LRP11 PARP9 LPP FUT9 ZNF536 CAPN6 TMEM119 FGD5 TUBB3 ELAVL1 GPM6B CTNNA2 FAM169A CHCHD6 ZNF503 NANP UBR7 TMBIM4 ADCYAP1 PLBD2 DACH2 CASK WNT1 BCL11A SLAIN1 CYGB RNF150 LSAMP RAB43 CADM3 COL12A1 IDNK CDH22 MAPT SLC6A8 MAGI1 KLC1 CYTL1 OSBPL2 JAG2 TAOK3 GPR85 CD81 ANGPTL1 PGBD5 HSD17B4 KIF21A FGF14 NR2F2 DPYSL2 AK3 OLIG3 ZNF462 BACH2 GPX8 DPYSL4 ADA ITIH3 TUBB4B IDH1 MNS1 NRG3 CDK19 DRD5 ACKR3 TNFSF15 SEPTIN3 SSTR2 NDUFV1 PLEKHM3 TRIM24 LRRN1 OPHN1 SRSF5 SMARCAD1 HDDC3 TTBK1 KLHL25 PRKAR1B UBE2J2 STMN1 S1PR1 SLC4A8 DCAF7 ANTXR1 CAT NFASC ATP6AP2 ADD2 NBEA ASCL1 NDP SRI TTC8 GPR171 ARHGEF10 MEIS2 EEF1A2 PHLDA1 TRIM3 BTBD17 HSP90B1 EPHB2 LHX9 COMMD6 PCDH8 ZDHHC15 RFC5 PPM1L EVC2 RHOBTB3 AIF1L SMDT1 HSPA5 HP1BP3 KIFAP3 FOXP1 TMEM121 SLC10A4 ASIC3 KCNK3 CORO2B HMGN2 AMOTL2 TP53I11 TRAPPC3 DUSP14 DST DAAM1 DYNC1I2 ADAMTS3 KCNC4 NT5DC2 FGD3 TMEM121B SELENON RP2 RAP1GDS1 TMEM8B ONECUT1 EN1 SLC60A1 MICALL2 CDKN1C ZNFX1 RASSF2 BARHL1 GAPDH VSX2 ASTN2 EFCC1 ALDH1A3 CPLX2 MZT1 CFTR WSCD1 AKAP12 P3H2 CHL1 MEGF10 SYNJ1 TAPBP PCDH18 BCHE PTMA SCOC SOX4 CSF1R ORMDL1 ATP5MC2 STON2 PODXL2 CRAT IFT46 SF3B1 PLSCR1 KCNH2 SARNP GPR37L1 NSDHL NR2F1 FAIM2 RELN FSTL3 CERKL SMIM13 NDRG1 FGF12 GNG2 PDIA6 ZBTB20 DPP10 SLC4A5 BMP7 KIAA0408 TMEM229B ID1 NACAD PRKAR2B NHSL2 GAS2 NEUROG2 NIN TTYH3 GAP43 PDPN CADPS CDH4 SLC22A23 ASTN1 CLVS2 EEA1 ONECUT3 CITED4 MLLT11 DBX1 ELAVL4 TBCD NKAIN2 RND3 KALRN SRRM3 MATR3 MYH10 MIMS2 DARS1 LRRC8B CTSS PANX1 GAREM2 THSD7A ALDH4A1 TRIM9 GGCT NCAN MEAK7 NFIA COL11A1 RASGEF1B AFF2 GRAMD4 PHKG1 MEIS1 TTLL11 RNF149 SLC18A3 LHFPL4 CCDC80 LOXL3 FKBP14 SORBS1 SYN3 FAM174B WASF1 NEFM PLPPR1 PREX2 VDAC1 OSCP1 SFRP1 MOGAT2 ENO1 RGS4 GPC1 PKDCC CACNG4 SMAD3 SREBF2 RAB2A PXYLP1 CHMP2B CCDC50 TGFBI NR2C2 PLXNB1 RTCA RALGDS TOX STAU1 PLEKHA5 PANK3 NR0B1 PLA2G15 ACLY LMX1B ADARB1 RARB FOXO6 MYT1L NPAS3 MSTN RGS22 PACRGL LHX1 SRPX GPR17 NPR2 SDHA FAIM SH3BP5 EPB41L3 ARL6IP5 FABP7 SFMBT2 RUNX1T1 NKAIN4 PACRG TRIL MXI1 MTCL1 STXBP4 SLC7A6 ANKRD6 KIDINS220 DCTN4 TMEM47 ARL6IP1 CELF2 RAC2 FRMD4B AASS RFX2 NECTIN1 NOVA1 NDST2 LPL TNIP1 ASAH1 PDPR TSPAN7 SCG3 NRCAM CAVIN4 ZIC4 FH ASIC4 MRPL13 PDCL KCNS2 NTN3 SPAG6 DIXDC1 STK32C KIAA1549 EPHB6 NOL4 MTCL3 BAMBI IGFBP2 DPYSL5 IKZF2 ATP5F1D SFXN3 CRABP1 DBNL DNER BTG1 MAP2 TTYH2 MASP1 MSI2 SHD HDHD5 NEK3 MPDZ PTPN4 DENND5B ENDOV CRMP1 SYT11 SYT1 HNRNPA2B1 TNNI2 MGAT4A GUCY1B1 SERTAD4 NDST1 ITGB8 BHLHE41 ERC2 MAPK1 NAV2 PLXDC2 SCRN1 FAM168B LIPA RAB5C MYO18A FGFR2 CHN1 YBX3 GPR149 FGFR3 PTK2 COL18A1 CHGA ISL2 GBX1 ACAT1 SLC6A17 CHRNB2 SLCO4A1 STX12 PLVAP PLXND1 DGCR2 FAM107B MAP1A FAM120A PRDX6 CHRNB4 NKX6-1 ERP29 MAB21L1 SLC35H1 CKMT1A IFT172 PALM MN1 CHD5 CSGALNACT2 GTPBP1 CMTR1 RAPGEF5 UNCX INPP5K CADM2 CRELD1 FAM219A NEUROD4 GDPD1 NUP210L SPO11 ARL3 LRRC57 SULF1 NKAIN1 NHS SYT4 DCLK1 CHST1 NEFL CDK5RAP3 ABLIM1 HOXB5 SOX6 HEY1 MINAR1 RBM11 KCNIP4 RUNDC3A C1QTNF4 OXR1 GDI2 FZD3 DCTN1 CA8 MAP1B PTP4A1 GNAO1 TNFAIP6 GREM1 SLC1A1 GIT2 METTL24 SLC25A6 SRGAP1 ARHGEF4 ITGA6 RHPN1 LAMA1 CRIP2 ANGPT4 PLXNA4 PGD APMAP FAM181B GNG10 GMDS FMN2 SPARC VCL LMO1 TEX11 GADD45G WBP1 DCN ADAMTS8 ACSL6 NAXD GDF7 CKB CASZ1 SPC25 LYRM2 DDX17 FJX1 SERINC1 MGAT5B GNB1 EMILIN3 PPIB ZFHX4 PHACTR1 ACO2 CBFA2T2 APP FAM168A ATP5F1A NEUROD1 SLIT2 PKIG SEMA5B RHBDL3 FAM89A BTG2 QDPR SNAP25 FLII MANEA ACADL SPATA6 MARCKS IL11 PJVK MYO10 LIN7A MSRA CDKN2C TMCC2 STK32B TRERF1 MSI1 PAK3 DBNDD1 LSP1 ARRDC4 SCD5 OPTC EPHA3 SLC12A2
Column: 12915_2021_1014_MOESM3_ESM.xlsx-גיליון1-Supplem_Table_S2-_Transcripts_upregulated_in_RP_when_compared_to_NC
Caption: into two distinct groups (Fig. 1a). Differential gene expression analysis revealed significant upregulation of 124**3**  Additional file 3: Table S2. A list of transcripts upregulated in RP when compared to NC. Excel file containing the list of transcripts enriched in the RP when compared to the premigratory NC stage. Based on triplicate samples for each stage. See Methods for technical details

Genes (823): VOPP1 THSD4 UBTD2 MCRIP2 CARHSP1 USP36 ESRP2 SLC25A29 GTPBP4 PTN LARP1 NOP58 NUFIP2 RBBP6 RBMS1 NUFIP1 HNF1B SFRP2 PCDH1 SELE HEPH MTPAP TPST1 RPS20 CDC25A TFAP2C NRP2 GNA13 NR4A3 CPNE1 LRR1 CHST3 SEMA3A EEF1B2 SNAI2 ARL13B MAP3K14 TLCD1 MCU NPBWR1 CHRNA4 RASSF10 UACA EAF1 MAP3K8 GNG12 EPHA7 PPDPF RASSF8 CDT1 SLC25A22 NOP56 LIN28B UPF1 FLRT3 MYLK IGFBP5 CPAMD8 RHOC RPRM MTFP1 PDCD7 LARP6 WNT2B MCUR1 DDX56 GREB1L MPL SHISA5 FPGS ISCU WDR43 ZNF217 RNF217 PRDM1 PLEKHB1 BAG3 GTF2I DSCC1 ITPRID2 NMD3 VWDE PPCS CAST PGP SPCS1 PRKRIP1 UTP11 LIMA1 TMEM101 CTNNA1 RYR2 GLT1D1 DHX37 LYPD6 LIM2 BARD1 GCNT7 PHGDH TBP SLC16A12 RASSF3 TIMM10 TNS3 TMEM132C RTN4RL1 PLK2 AEN HOXB8 ZDHHC6 CLDN3 CNBP CCDC88A NKIRAS2 SHC1 ARID3A CGNL1 ELL PIK3CA NOP2 SPRED2 PTK2B CHIC1 PLA1A TMEM39A RPP38 JCAD TOMM7 CHMP7 CMSS1 ST13 HSPE1 BMP4 RABIF MOGS NRIP1 FOXD2 APLNR FERMT1 ETV5 CCDC3 CNN2 ILDR1 PLD1 BOP1 NIP7 XBP1 SYNGR1 EMX2 ARIH1 CMTM3 CCDC86 TIAM2 MTERF4 PRTG MIDEAS MEGF6 RAB20 EIF2AK3 SPCS3 NOTUM HSPA2 LAMB1 JADE2 TUFT1 HECTD2 EIF2B5 PROS1 PSPH THUMPD1 CALML4 PAX7 NAA15 SLC35G1 ZMYND19 MESP1 MAML2 STAT3 NOLC1 MEF2C GJA1 ZNF281 ALDH18A1 DNTTIP2 DSG2 SRP19 RREB1 CD99 DDIT4 ZNF608 EIF6 HSPB9 CXXC5 YAF2 TFDP1 GXYLT1 FOXJ2 PDP2 WDR77 GPX1 TPBGL SPTY2D1 AVPR1A IRF6 TAF1D B4GALT1 FETUB FOXD1 COQ8A TCOF1 COL4A1 SIRT1 PKP4 GRPEL1 KBTBD11 FAT1 PLEKHG7 RIF1 TIMP3 FAM43B WWC3 CDKN1A PCBD2 ETV4 UBE2G2 TOMM34 EMP1 MCM10 EVL DUSP5 MEX3B HMGCL PPARD NIPA2 TSPAN8 ARHGEF6 POFUT4 KDM2A FTSJ3 CHST15 UNC93B1 ADRA2B SLC7A3 PSMD12 FAM193B CASC3 HABP2 URM1 EPCAM RALBP1 PAXIP1 CACNA1C OTUD3 DDX52 NFKBIZ LARGE2 GATAD2A MTHFD2 MAFF RASGRP1 TRABD COMMD5 MRPL17 OTUD4 RRS1 TPM4 HOXA7 NMRAL1 PCDH19 GLE1 SNRPD1 YARS1 MAGOH LGALS1 TIMM9 DCUN1D5 GTF3C5 EXOSC9 GFRA2 SMCO4 RGS9 XPOT PCBP4 LSM12 SEC31A UTP15 FHAD1 SLC38A1 TMEM120B SLC7A11 SLC7A5 PTTG1IP FCF1 NCBP2 LMO4 SMS SREK1IP1 BCORL1 JUP KLF3 RBM19 UCK2 LRRTM2 TEAD3 JDP2 NLE1 SOX18 TFAP4 RAB11FIP1 DLG3 RGCC REST PI4K2B TRAM2 LVRN SRM CABLES1 ADGRG5 DLX6 MEOX1 RDH10 SSBP1 CDX2 TMEM70 PTPN14 TXN SSB SLC6A6 UPK1B PIP5K1B SLC20A1 FBN1 SPRY1 HAUS3 GPRC5C HSPG2 MTMR2 NRG1 URB1 HSPA9 BEND3 ETF1 EIF2S3 ZNF518A HOXA1 PFDN4 ARL4C RASL11B ZMIZ2 TBCC RPUSD2 SKP2 MFAP3L WDR36 IER5 PWP1 MRPL38 ALKAL1 MRPS10 TPM1 RRBP1 CBX2 CNDP2 SEMA3D ELL2 NCOA7 SYNM YAP1 MLLT3 BCAT1 TAGLN TTF1 PI4K2A SPR DLG1 ETS1 NOB1 CSRP2 PLS3 HEATR1 EEF1AKMT3 OTUD6B MAF MTSS1 MRPL12 PTCD3 OSR1 GRHL2 WEE1 MYC FAM222B RCL1 MED8 LTBP1 PEAK1 SLC4A1 TOMM20 WDR18 FRZB ZCCHC10 UHMK1 CISD3 B3GNT7 ATF4 TSPAN1 NAF1 SDC4 STOML2 NOL6 APRT PYCR1 SRPK1 CDK2AP2 ESCO2 TAGLN2 MTHFD1L DGCR8 DUSP7 RSL1D1 VSTM2L PPM1A MRPL32 DIO2 P2RY6 GPI MYO1G TPGS1 DDO TLE4 AP1S3 APOD TIMM8A EDF1 SPON1 MAP4K5 TTLL12 TLN1 ADM2 SPATA13 VSTM2A CACNG3 BMF CPZ GLIPR2 PIWIL2 WDR3 LAMA5 COL9A3 RAB23 NTPCR TARS1 PDGFA DUS1L IL17RD EMC6 CDV3 POU2AF3 IER3IP1 ZNF839 ETS2 OLFM4 FKBP8 POLR3E XPO4 SLC41A1 DACT2 ADRA2C GRB10 CLDN5 HOXB9 PHC2 OBSCN RAP2B GNL3 SIAH1 IFFO2 APEX1 GREB1 DNAJA3 KRT18 CD2AP DSP PLPP1 CEP131 DES ENPP6 TPRN MYH9 ZDHHC5 RIOX2 FARP1 NASP SCML2 EIF1AD YARS2 S100A11 BRD8 NKX1-2 CLYBL SLC7A1 ZIC2 UTP20 SGMS2 SERINC5 PRSS35 FRMD1 MRPL53 CCDC137 DKC1 MIS18A SOCS2 SSR3 SLC6A4 NFAT5 HUNK TCF21 SURF2 COL23A1 AGO2 PSTK CD24 ELOVL5 DKK1 CLIC6 RHOU EIF2S2 TGIF1 ROR2 LIN28A AP1M1 ADRB1 CEBPZ EIF3J MED1 NOG MAP7D1 B3GALNT1 CTNND1 MDM2 ELF2 TTLL4 DIABLO AHRR NRTN UBE2I TGS1 NUCLEOLIN HPGDS C1QL3 RCC1L SLC25A16 PRR18 MOB2 OVCH2 NOA1 NUDT4 MRPS27 EDA2R FOXD3 PPP3CA SPHK1 TRMT1L LGALS2 PGAM5 MRTO4 ASNS FRMD3 EZR FIGNL2 GATA5 SLC16A1 GDF10 ARHGEF28 ACAT2 DPEP1 ADIRF KIAA1217 MARVELD1 TFAP2A ESRP1 HES1 CHADL KBTBD8 BRF1 UTP4 LAPTM4A RPL13A GOLT1A SYNCRIP LEMD2 ST14 GPR63 SPRY2 ANXA1 UNG MRPL28 PKP2 TBL1XR1 KLHL24 HACD4 XPA CHGB GALE PPRC1 NTS SLC1A4 ARPC5L PHF3 FZD4 LSG1 EXD3 NUAK1 PDLIM1 TFCP2L1 WWTR1 GREM2 FGF8 EIF5A2 ZNF703 DMAP1 TSPO2 LRRC20 GAS2L1 MCL1 WNT5B FOSL2 GLS EXOC3L1 BMPER TRAF7 CCDC43 SP5 FAM110C ADD3 SH3BGR CAVIN1 RUNX1 MTA3 LUZP1 RFC1 ARHGAP28 IGF2 PCBD1 CDH20 DNAJC21 CEBPB ICMT LLPH SLCO2B1 RRP9 MMP17 B3GALT5 NTMT1 LMX1A KLF5 PRELID1 EIF4EBP1 MYCN ADAMTSL2 CIART GNPNAT1 RANBP1 CIRSR NID2 RNF43 SLC29A1 TSR1 SEH1L DLX5 XPO7 CYYR1 RBPMS SIAH2 HPRT1 EYA3 WDR4 CHRD MAFK RAB3IL1 SLC35D1 CDH11 NPY CCND3 PMS2 GBA1 FAM110D CCK DUS3L KIF26A FAM167A CALD1 TSKU GHR ACE2 PPFIBP1 TMEM11 TSHZ2 TMEM185A MSX1 RAB34 SLC48A1 SLC34A2 PLPP2 RSBN1 ALG14 FAH ANXA2 MRTFB SOX10 BRI3 PDLIM7 KLHDC8A SLC25A47 F2RL1 WDR12 RASGRP3 ARHGAP45 RBFA EIF5 POLR1B KCMF1 MPZL3 MVK PAX6 MYBBP1A SALL4 MBD5 TIMM44 S100A10 STC2 BRINP1 SPINT1 SLC39A8 EGR1 SOX8 GAPVD1 PWWP2A PROSER2 TXNRD3 SYT17 ATG4C KCNMB2 SAMHD1 HAS2 EPHB3 VGLL4 CPSF7 MARCHF5 TIMP2 ST3GAL6 BMS1 SAT1 HMGA1 CNKSR3 SMARCA2 AEBP1 SIGMAR1 IPO7 TRIM71 FAM133B HS3ST3A1 RBM15B SASS6 ZYX LEF1 ITGA8 SH3KBP1 CDC20 PLCD3 RIPPLY1 MRPL27 MBD3 SIGIRR NOL12 LGALS3 KCNJ2 TNFRSF19 SMIM7 CTH LLGL2 GABRD TERF2 PTPN6 NPM3 CHAC1 BMP2 BAIAP2L1 NR6A1 KIF18B PALD1 CDCA7L FAAP24 EBNA1BP2 DDR2 GLUD1 ATP1B1 PMP22 POLR2F PRICKLE1 DDX18 ACTG2 DOCK10 TUBA4A HTRA1 EXO1 HOXB7 ING2 METAP2 CTDP1 HSDL2 NOXO1 GDF2 CLDN1 DAZAP1 WNT5A ARAP2 NR1D2 PTBP1 ATP10A TNRC6B TPRKB ARID3B GFPT2
Column: 12915_2021_1014_MOESM2_ESM.xlsx-גיליון1-Supplem_Table_S1-_Transcripts_downregulated_in_RP_when_compared_to_NC
Caption: into two distinct groups (Fig. 1a). Differential gene expression analysis revealed significant upregulation of 1**2**  Additional file 2: Table S1. A list of transcripts downregulated in RP when compared to NC. Excel file containing the list of transcripts downregulated in RP when compared to the premigratory NC stage. Based on triplicate samples for each stage. See Methods for technical details

Paper: PMC8063321
